Source: Rummagene, which extracts columns of genes from supplementary tables. Genes are given as human symbols even where the study used another organism, and not in the table's order.

Genes (9): CD14, CD19, CD24, CD27, CD38, CD4, CD8A, IL7R, NCAM1
Column: 41467_2025_58977_MOESM1_ESM.pdf-20-Marker

Genes (2349): AASDHPPT, AASS, AATF, ABCA5, ABCA7, ABCB4, ABCB8, ABCC10, ABCC2, ABCC5, ABCD4, ABCE1, ABHD14B, ABHD3, ABLIM1, ABR, ABRAXAS1, ACACB, ACAD10, ACAD8, ACAD9, ACADVL, ACBD4, ACBD6, ACCS, ACIN1, ACLY, ACO2, ACOT2, ACP1, ACP6, ACSF2, ACSF3, ACTB, ACTG1, ACTN4, ACTR2, ACTR3, ACTR3C, ACVR1, ADAM20, ADAM28, ADAMTS13, ADAMTS6, ADARB1, ADHFE1, ADISSP, ADM5, ADNP, AEN, AFG2A, AFG2B, AGAP4, AGAP6, AGBL2, AGER, AGPAT3, AHCYL2, AHNAK, AIDA, AK9, AKAP10, AKAP8L, AKAP9, AKR7A2, ALDH2, ALDOA, ALG13, ALKBH5, ALOX5AP, ALPK1, ALYREF, AMBRA1, AMD1, AMOT, ANAPC16, ANAPC2, ANAPC4, ANAPC5, ANKFY1, ANKLE2, ANKMY1, ANKRD10, ANKRD11, ANKRD13D, ANKRD26, ANKRD27, ANKRD36, ANKRD36B, ANKRD36C, ANKRD40, ANKRD44, ANKRD52, ANKS3, ANKZF1, ANP32B, ANP32E, AOPEP, AP1G2, AP2A2, AP2M1, AP3S1, AP4B1, APBA3, APBB3, APEX1, APH1A, API5, APIP, APOBEC3C, APOL3, APPL1, APPL2, APRT, ARCN1, ARF1, ARF3, ARF4, ARF6, ARGLU1, ARHGAP12, ARHGAP25, ARHGAP27, ARHGAP33, ARHGDIA, ARHGDIB, ARHGEF1, ARHGEF12, ARHGEF18, ARHGEF3, ARHGEF7, ARID1B, ARL10, ARL17A, ARL17B, ARL2BP, ARL4A, ARL4C, ARL4D, ARL6IP1, ARL6IP5, ARLN, ARMH2, ARMH3, ARPC2, ARPC3, ARPC4, ARPC5, ARPP19, ARRDC1, ARRDC3, ARRDC5, ARSA, ASB7, ASF1A, ASH1L, ASL, ASNS, ATAD2B, ATAT1, ATG16L1, ATG16L2, ATG2B, ATG4B, ATG7, ATL3, ATM, ATMIN, ATP13A1, ATP1A1, ATP2B4, ATP2C1, ATP5F1A, ATP5F1B, ATP5F1D, ATP5F1E, ATP5MC2, ATP5MG, ATP5MJ, ATP5PB, ATP5PD, ATP5PO, ATP6AP2, ATP6V0A2, ATP6V0D1, ATP6V0E1, ATP6V1F, ATP6V1G1, ATR, ATXN2, ATXN7L2, ATXN7L3B, AUH, AUP1, AVIL, AZIN1, B2M, B4GALT1, BAZ2B, BBS1, BCAP31, BCAS2, BCAS3, BCL2A1, BCL2L11, BCL2L13, BCL2L2, BCL6, BCL7C, BDP1, BECN1, BLNK, BLOC1S2, BLOC1S3, BLOC1S6, BLTP1, BMP2K, BMPR2, BNIP2, BORCS6, BORCS8, BRD9, BRK1, BSG, BTAF1, BTBD2, BTF3, BTF3L4, BTG1, BTG2, BTN2A1, BTN2A2, BTN3A1, BTN3A2, BTN3A3, BZW1, BZW2, C11orf58, C12orf42, C17orf67, C19orf53, C1QBP, C1QTNF6, C20orf204, C21orf58, C21orf91, C2CD5, C2orf69, C2orf92, C5orf63, C6orf163, C6orf62, C9orf78, CA13, CA3, CALCOCO1, CALHM6, CALM1, CALM2, CALM3, CALR, CAMK2G, CAMKMT, CAMLG, CANX, CAP1, CAPN1, CAPN10, CAPN12, CAPN14, CAPN3, CAPN7, CAPNS1, CAPRIN2, CAPZA1, CAPZB, CARD8, CARF, CARMIL2, CARS1, CARS2, CATSPER2, CBFB, CBLL1, CBLN3, CBR4, CBX3, CBX6, CCAR1, CCDC12, CCDC14, CCDC154, CCDC159, CCDC17, CCDC18, CCDC194, CCDC25, CCDC30, CCDC57, CCDC66, CCDC7, CCDC71, CCDC86, CCDC88B, CCDC93, CCDC97, CCHCR1, CCNB1IP1, CCNI, CCNL2, CCSER1, CCT5, CCT7, CCT8, CD1C, CD22, CD24, CD46, CD48, CD52, CD74, CD79A, CDC16, CDC26, CDC42, CDC50A, CDK10, CDK17, CDK2AP2, CDK5RAP2, CDK5RAP3, CDKN1A, CDKN1B, CDKN2D, CDV3, CEBPZ, CELF1, CELSR1, CENATAC, CENPB, CENPC, CENPT, CEP128, CEP170, CEP20, CEP290, CEP295, CEP43, CEP78, CEP85L, CEP95, CERS4, CFAP410, CFAP44, CFAP70, CFAP97, CFL1, CFLAR, CHCHD10, CHCHD2, CHD3, CHFR, CHKB, CHLSN, CHMP1B, CHMP2A, CHMP2B, CHMP4B, CHP1, CHRAC1, CHSY1, CHTF18, CHTF8, CIAO2A, CIB1, CIITA, CINP, CISD2, CITED2, CKAP4, CKS1B, CKS2, CLASP1, CLASRP, CLCC1, CLCN6, CLCN7, CLDN15, CLEC2D, CLHC1, CLIC1, CLK3, CLK4, CLNS1A, CLSTN1, CLTB, CMTM6, CMTR1, CMTR2, CNBP, CNN2, CNN3, CNP, CNTRL, COA1, COA6, COG1, COG5, COIL, COL19A1, COLGALT1, COMMD10, COMMD2, COMMD6, COMMD8, COP1, COPZ1, CORO1A, COTL1, COX4I1, COX6B1, COX6C, COX7A2L, COX7C, COX8A, CPAP, CPEB3, CPLANE1, CPNE3, CPSF1, CPT1B, CR1, CRACR2A, CRAMP1, CREBL2, CREBZF, CREM, CRIP3, CRKL, CRMP1, CROCC, CRTAP, CRYGS, CRYZL1, CSAD, CSDE1, CSNK1A1, CSNK2A3, CSTF2T, CTC1, CTCF, CTDNEP1, CTDSP1, CTNNBL1, CTNND1, CTR9, CTSS, CTSZ, CUBN, CUL7, CUL9, CUZD1, CWC15, CXCL16, CXCR4, CXXC5, CYB5R3, CYB5R5, CYCS, CYREN, D2HGDH, DAP, DAZAP2, DCAF6, DCAF8, DCAKD, DCHS1, DCTD, DDB1, DDHD1, DDHD2, DDOST, DDX17, DDX18, DDX21, DDX31, DDX39B, DEDD2, DEK, DELE1, DENND2D, DENND3, DENND5B, DERL3, DGKA, DGKD, DGLUCY, DHRSX, DHTKD1, DHX34, DHX9, DIAPH1, DICER1, DIDO1, DIP2A, DIP2C, DIS3L2, DLG2, DMAC2, DMPK, DMTF1, DNAAF9, DNAH1, DNAJC11, DNAJC14, DNAJC8, DNAJC9, DNASE1, DNHD1, DNM3, DNTTIP2, DOCK8, DOCK9, DOK2, DOLK, DOP1A, DPAGT1, DPEP2, DPEP3, DPH1, DPYD, DRAM1, DRAM2, DROSHA, DTNB, DTX2, DTX4, DUSP12, DUSP23, DYNC1LI2, DYNLL1, DYNLL2, E2F3, E2F6, EAPP, EBLN2, EBNA1BP2, ECPAS, EDEM3, EDF1, EEF1A1, EEF1A2, EEF1B2, EEF1D, EEF2, EFCAB11, EFCAB14, EFEMP2, EFHD2, EGLN2, EGR3, EHD4, EHMT1, EID1, EID2, EIF2AK1, EIF2S1, EIF2S3B, EIF3A, EIF3B, EIF3D, EIF3E, EIF3F, EIF3H, EIF3I, EIF3J, EIF3K, EIF3L, EIF3M, EIF4A3, EIF4B, EIF4EBP2, EIF4G2, EIF4G3, EIF4H, EIF5A, ELF1, ELMO2, ELMOD3, ELOA, EMC4, EMC6, EME2, EML2, EML4, EMP3, ENGASE, ENO1, ENTPD4, ENTPD5, EPHB6, EPRS1, EPS15L1, ERAL1, ERC1, ERCC3, ERGIC3, ERH, ERICH1, ERO1B, ERP29, ERVK3-1, ETF1, ETFA, ETS1, ETS2, ETV3, EVI2B, EVL, EXD3, EXOC1, EXOC4, EXOC5, EXOC8, EXOSC6, EYA3, EZH1, EZH2, EZR, F8A3, FADS3, FAM107B, FAM111A, FAM120B, FAM135A, FAM149B1, FAM156A, FAM156B, FAM168B, FAM174C, FAM193B, FAM20B, FAM228B, FAM234B, FAM32A, FAM91A1, FANCA, FANCD2, FANCF, FAR1, FASTK, FAU, FBL, FBXO4, FBXO44, FBXO46, FBXW8, FCGBP, FCHSD2, FCRL1, FCRL2, FCRL5, FCRLA, FEM1B, FER, FEZ2, FGD2, FGD3, FGFR1OP2, FGGY, FHIP2B, FHIT, FIRRM, FKBP15, FKBP8, FLCN, FLNA, FLOT2, FNBP4, FNDC3A, FOCAD, FOXJ2, FOXN3, FRAT1, FRG1, FRYL, FTH1, FTL, FUNDC1, FUNDC2, FUS, FYRD1, FYTTD1, FZR1, G6PD, GAB3, GABARAP, GABARAPL2, GABBR1, GABRR2, GADD45GIP1, GAK, GALNS, GALT, GANC, GAPDH, GATAD2A, GBGT1, GBP1, GBP2, GBP4, GBP5, GCC1, GCNA, GDI2, GDPD3, GGA1, GGA2, GGA3, GGPS1, GGT1, GHITM, GID8, GIGYF1, GLE1, GLG1, GLIPR2, GLO1, GLTP, GLUD1, GMDS, GNA13, GNAI2, GNAS, GNB1, GNB2, GNG2, GNG5, GNL3L, GNPAT, GOLGA1, GOLGA6L10, GOLGA6L4, GOLGA6L9, GOLGA7, GOLGA8A, GOLGA8B, GOLGA8N, GOLGA8R, GOLM2, GOLPH3, GON4L, GOT2, GPC4, GPI, GPLD1, GPR107, GPR132, GPR155, GPR160, GPR18, GPR183, GPR52, GPR65, GPR75, GPRIN1, GPX4, GRB2, GRID2IP, GRIPAP1, GSAP, GSDMB, GSK3A, GSPT1, GSPT2, GSR, GTF2F1, GTF2I, GTF2IRD2, GTF2IRD2B, GTF3C2, GTF3C4, GTF3C6, GTPBP2, GUCY1A1, H1-10, H1-2, H1-3, H1-4, H1-5, H2AC13, H2AC14, H2AC15, H2AC16, H2AC17, H2AC20, H2AC21, H2AC8, H2BC10, H2BC11, H2BC12, H2BC12L, H2BC14, H2BC15, H2BC17, H2BC18, H2BC21, H2BC26, H2BC4, H2BC5, H2BC6, H2BC7, H2BC9, H3-3A, H3-3B, H3C1, H3C10, H3C11, H4C1, H4C11, H4C12, H4C3, H4C5, H4C6, HACD2, HACE1, HADHA, HAL, HAPLN3, HAUS2, HCCS, HCFC1, HCLS1, HCN3, HDAC6, HDAC7, HDAC8, HECA, HECTD4, HEMK1, HERC1, HERC2, HERC3, HERC4, HERPUD2, HEXA, HEXD, HEXIM1, HHEX, HHIPL2, HIBCH, HIGD2A, HINT1, HIP1R, HIPK3, HIRIP3, HK1, HLA-DMB, HLA-DOA, HLA-DPA1, HLA-DRA, HLA-E, HLA-F, HMBOX1, HMCES, HMGA1, HMGB1, HMGB2, HMGN2, HMGN3, HMGN4, HNRNPA0, HNRNPA1, HNRNPA1L2, HNRNPA1L3, HNRNPAB, HNRNPF, HNRNPH1, HNRNPH2, HNRNPK, HNRNPM, HNRNPUL1, HOMER1, HOOK2, HPRT1, HPS4, HSH2D, HSP90AB1, HSP90B1, HSPA5, HSPA9, HTATSF1, HTRA4, IAH1, IARS2, ICAM3, IDH3A, IER2, IER5, IFFO1, IFI27L2, IFNLR1, IFT172, IFT46, IGIP, IK, IKBKB, IKBKE, IL10RA, IL11RA, IL12RB1, IL15, IL18BP, IL7R, ILRUN, IMMP2L, IMP3, ING1, INPP5B, INPP5D, INPP5E, INPP5F, INSR, INTS1, INTS3, INTS6L, INVS, IPO5, IPO9, IQGAP1, IRAG2, IRF2BP2, IRF3, ISG20L2, ITFG1, ITFG2, ITGA10, ITGB1BP1, ITGB1BP2, ITM2C, ITPR1, ITPR3, IWS1, IZUMO4, JAK3, JMJD7, JMJD7-PLA2G4B, JOSD1, JTB, KANSL1, KANSL1L, KANTR, KARS1, KAT2B, KAT6A, KATNIP, KBTBD8, KCNIP2, KCTD11, KCTD13, KCTD2, KCTD7, KDELR1, KDM2A, KDM3A, KDM4C, KHDC4, KHDRBS1, KHDRBS2, KIAA0040, KIAA0319L, KIAA0753, KIAA1143, KIAA2013, KIF20B, KIF2A, KIFC2, KLC1, KLC2, KLF13, KLF2, KLF3, KLF9, KLHDC4, KLHDC7B, KLHL15, KLHL17, KLHL2, KLHL5, KMT5C, KRABD5, KRIT1, KRT10, KRTCAP3, KSR1, L3HYPDH, L3MBTL1, L3MBTL3, L3MBTL4, LAMTOR1, LAMTOR2, LAMTOR5, LAPTM4A, LAPTM5, LBH, LBHD1, LBR, LCMT2, LCP1, LDAF1, LDHA, LDHB, LENG1, LENG8, LILRB1, LIMD1, LIMK2, LITAF, LIX1L, LMAN2, LMBR1, LMBR1L, LMF1, LPCAT4, LPGAT1, LPIN1, LPIN2, LRCH3, LRCH4, LRR1, LRRC28, LRRC37A, LRRC37A2, LRRC37A3, LRRC37B, LRRC59, LRRC8A, LRSAM1, LRWD1, LSM12, LSM14A, LSM2, LSM3, LSM5, LSM6, LSP1, LTAP1, LTO1, LUC7L, LUC7L3, LY6E, LY6G5B, LYN, LYST, LZIC, LZTR1, M6PR, MACROH2A1, MAEA, MAGED1, MAGEF1, MAGT1, MAMDC4, MAN2A2, MAN2C1, MAP1LC3B, MAP1LC3B2, MAP2K3, MAP3K10, MAP3K4, MAP4, MAP4K2, MAP4K5, MAPK1IP1L, MAPK7, MAPK8IP3, MAPKAPK5, MAPRE1, MAPRE2, MARF1, MARK3, MARS1, MAT2B, MAU2, MBD1, MBTD1, MBTPS1, MC1R, MCM2, MDFIC, MDH1, MDH2, MDM4, MEA1, MECP2, MED1, MED10, MED23, MED24, MED4, MED8, MEGF6, MEGF8, MEPCE, METAP1D, METTL17, METTL18, METTL22, METTL3, METTL5, MFN1, MFN2, MFSD12, MGAT2, MIA2, MIB2, MICAL1, MICAL3, MIGA2, MKNK1, MKNK2, MKRN2, MKRN3, MLF2, MLLT3, MLX, MLXIP, MLYCD, MMADHC, MMGT1, MMS19, MNDA, MOAP1, MOB1A, MOB3C, MON2, MORN1, MPEG1, MPHOSPH9, MPLKIP, MPV17, MRFAP1, MRFAP1L1, MRI1, MRNIP, MROH1, MRPL11, MRPL16, MRPL18, MRPL21, MRPL30, MRPL41, MRPL50, MRPL58, MRPS15, MRPS16, MRPS18B, MRPS25, MRPS7, MRTO4, MS4A14, MSANTD2, MSH5, MSL2, MSN, MSS51, MSTO1, MT-ATP6, MT-ATP8, MT-CO1, MT-CO2, MT-CO3, MT-CYB, MT-ND1, MT-ND2, MT-ND4, MT-ND4L, MT-ND5, MT-ND6, MTERF4, MTF1, MTG1, MTHFD2L, MTOR, MTPN, MTRF1, MUC20, MUL1, MUS81, MVB12A, MYADM, MYC, MYCBP, MYD88, MYG1, MYH3, MYH9, MYL12A, MYL12B, MYL6, MYO15B, MYO19, MYO1B, MYOM1, MZF1, MZT2B, N4BP2, N4BP2L2, NAA16, NAA25, NAA50, NAB2, NACA, NACC1, NADSYN1, NAGK, NAIP, NAP1L1, NAP1L4, NAPEPLD, NAV2, NBEA, NBEAL2, NBPF10, NBPF11, NBPF12, NBPF14, NBPF15, NBPF19, NBPF20, NBPF26, NBPF9, NBR1, NCBP2AS2, NCK2, NCOA4, NDST2, NDUFA2, NDUFA5, NDUFAF4, NDUFAF6, NDUFAF7, NDUFB10, NDUFB7, NDUFS5, NEK10, NEMF, NENF, NET1, NEURL4, NFAT5, NFATC2IP, NFKB2, NFU1, NGRN, NHLRC3, NHP2, NIBAN3, NIPAL4, NISCH, NKAPD1, NKTR, NLRC5, NLRP1, NOB1, NOD1, NOLC1, NONO, NOP53, NOTCH2NLA, NPEPPS, NPHP1, NPHP3, NPIPA1, NPIPA2, NPIPA3, NPIPA5, NPIPA7, NPIPA8, NPIPA9, NPIPB11, NPIPB12, NPIPB13, NPIPB2, NPIPB3, NPIPB4, NPIPB5, NPIPB6, NPIPB8, NPIPB9, NPM1, NR2C1, NRAS, NSA2, NSD2, NSMCE2, NSMCE3, NT5C2, NUAK2, NUCB1, NUCKS1, NUCLEOLIN, NUDC, NUDT21, NUDT4, NUDT4B, NUP50, NUP85, NUP88, NVL, NXF1, NXT2, OAZ1, OBSCN, OCIAD1, ODC1, ODF2L, OFD1, OGA, OGT, OLA1, ORAI1, OSBPL11, OSBPL8, OST4, OSTF1, OTUD1, P2RX1, P2RX5, P2RY10, P4HB, P4HTM, PABPC1, PABPC1L, PABPC3, PAICS, PAIP2, PAK1IP1, PAK2, PAK4, PAM, PAM16, PAN2, PARK7, PARP11, PARP12, PARP14, PARP15, PARP6, PARP8, PARVG, PASK, PATL2, PATZ1, PAWR, PAXBP1, PCBP1, PCED1A, PCGF3, PCNX1, PDAP1, PDCD2L, PDCL3, PDE12, PDE7A, PDIA3, PDIA6, PDLIM1, PDP1, PDXDC1, PEAK1, PEBP1, PEF1, PEPD, PEX1, PEX19, PFDN2, PFDN5, PFN1, PGAM1, PGD, PGGHG, PGK1, PHB1, PHB2, PHF20L1, PHF21A, PHF5A, PHF6, PHIP, PHKA1, PHKA2, PHKB, PHYKPL, PI4K2A, PI4KA, PIGC, PIGG, PIGK, PIK3C2B, PIKFYVE, PIP4K2A, PITHD1, PITPNA, PKD1, PKIA, PKIG, PKM, PKN2, PKP4, PLA2G6, PLAC8, PLAGL1, PLCB2, PLCH2, PLD2, PLEKHA4, PLEKHB2, PLEKHF2, PLPP5, PLXNA3, PM20D1, PMM2, PNISR, PNKP, PNN, PNO1, PNOC, PNPLA7, PNRC1, PNRC2, POC1B, POFUT2, POGK, POLE3, POLG2, POLM, POLR2A, POLR2M, POLR3E, POLR3GL, POMT1, POMT2, POP4, POTEE, POTEJ, POU5F2, PPARA, PPCS, PPFIA1, PPFIBP2, PPIA, PPIB, PPIP5K1, PPP1CB, PPP1R12B, PPP1R18, PPP1R21, PPP1R3E, PPP1R8, PPP1R9B, PPP3CC, PPP3R1, PPP4C, PPP6C, PPP6R2, PPT1, PPWD1, PRDM11, PRDM15, PRDM8, PRDX2, PRDX5, PRELID1, PRELID3B, PRKAB2, PRKAR1A, PRKCSH, PRKCZ, PRMT5, PRMT7, PRNP, PROCA1, PRPF18, PRPF19, PRPF3, PRPF38A, PRPF39, PRPF4, PRPF40B, PRPS1, PRPS2, PRR13, PRR4, PRR5L, PRRC2A, PRRC2C, PRSS53, PSAP, PSEN2, PSMB2, PSMB6, PSMB7, PSMD10, PSMD4, PSME3, PSPC1, PTBP2, PTBP3, PTCD2, PTCD3, PTCH2, PTGR3, PTK2, PTK2B, PTMA, PTP4A1, PTP4A2, PTPN1, PTPN11, PTPN12, PTPN18, PTPRC, PTS, PTTG2, PUF60, PWWP3A, PXDNL, PYCARD, PYGM, PYGO2, PYM1, PYROXD2, PYURF, QARS1, QRICH2, R3HDM4, RAB11FIP3, RAB1B, RAB33B, RAB35, RAB5C, RAB6A, RAB7A, RAB8A, RAB8B, RABAC1, RABL2A, RABL2B, RAC1, RAC2, RACK1, RAD21, RAD23A, RAD23B, RAD51B, RAD52, RAD9A, RALB, RALBP1, RALGAPA1, RALGPS1, RALY, RAMAC, RAN, RANBP1, RANBP6, RAP2A, RAP2B, RAPGEF2, RASGRP3, RASSF1, RASSF2, RASSF3, RASSF5, RBBP9, RBM14, RBM15B, RBM19, RBM26, RBM3, RBM38, RBM39, RBM4, RBM42, RBM44, RBM5, RBM6, RBM8A, RBMX2, RCAN3, RCCD1, RCOR3, REC8, RECQL, RECQL5, REEP5, RELCH, RESF1, REST, RETREG2, RETREG3, REV1, RFX3, RGL2, RHBDF2, RHEB, RHOA, RHOB, RHOBTB1, RHOC, RHOT2, RILPL2, RIMKLB, RINT1, RIPOR1, RMC1, RMDN2, RMP64, RNASEH2C, RNF115, RNF135, RNF138, RNF141, RNF146, RNF149, RNF187, RNF2, RNF214, RNF216, RNF44, RNF6, RNF7, RNPC3, RNPEPL1, RO60, RPA1, RPA4, RPAIN, RPAP2, RPF1, RPIA, RPL10, RPL10A, RPL11, RPL12, RPL13, RPL13A, RPL14, RPL15, RPL18, RPL18A, RPL19, RPL21, RPL22, RPL22L1, RPL23, RPL23A, RPL24, RPL26, RPL27, RPL27A, RPL28, RPL29, RPL3, RPL30, RPL31, RPL32, RPL34, RPL35, RPL35A, RPL36, RPL37, RPL37A, RPL38, RPL39, RPL4, RPL41, RPL5, RPL6, RPL7, RPL7A, RPL8, RPL9, RPLP0, RPLP1, RPLP2, RPN1, RPN2, RPS10, RPS11, RPS12, RPS13, RPS14, RPS15, RPS15A, RPS16, RPS17, RPS18, RPS19, RPS2, RPS20, RPS21, RPS23, RPS24, RPS25, RPS27, RPS27A, RPS28, RPS29, RPS3, RPS3A, RPS4X, RPS5, RPS6, RPS7, RPS8, RPS9, RPSA, RPUSD2, RRAGA, RRAS2, RRS1, RSBN1, RSKR, RSL1D1, RSL24D1, RSRP1, RTF2, RTRAF, RUFY2, RUFY3, RUSF1, S100A10, S100A6, S100PBP, S1PR4, SALL2, SAMD4B, SANBR, SAP18, SAP30L, SARAF, SBF2, SBK1, SCAI, SCAPER, SCART1, SCLY, SCN3A, SCP2, SDAD1, SDCCAG8, SEC22C, SEC31B, SEC62, SECISBP2, SELENOF, SELENOK, SELENOM, SELENOT, SEMA4D, SEMA4F, SEPHS2, SEPTIN2, SEPTIN7, SEPTIN9, SERBP1, SERF2, SERINC1, SERP1, SERPINB6, SERPINB8, SERTAD1, SERTAD2, SET, SETD5, SF3A1, SF3A3, SF3B1, SF3B2, SF3B4, SF3B5, SF3B6, SFI1, SFMBT2, SFSWAP, SFT2D2, SFT2D3, SGCA, SGK2, SGPL1, SGSM2, SGSM3, SH2B1, SH3BGRL, SH3BGRL3, SH3BP2, SH3BP5, SH3D19, SH3GLB2, SH3KBP1, SH3PXD2A, SH3YL1, SHISAL2A, SHMT2, SHOC2, SHPRH, SIAE, SIGLEC6, SIK3, SIL1, SIN3A, SIN3B, SIPA1L1, SKAP1, SKI, SLAIN2, SLBP, SLC11A2, SLC12A4, SLC14A1, SLC15A2, SLC25A13, SLC25A14, SLC25A3, SLC25A38, SLC25A42, SLC25A45, SLC25A5, SLC25A6, SLC26A6, SLC2A11, SLC2A13, SLC35A4, SLC35E3, SLC35F5, SLC35H1, SLC37A3, SLC38A11, SLC38A5, SLC38A7, SLC39A13, SLC39A6, SLC3A2, SLC45A3, SLC4A8, SLC66A1, SLC6A16, SLC9A9, SLU7, SMARCA5, SMG1, SMG6, SMG8, SMIM14, SMIM7, SMS, SMU1, SMURF2, SMYD2, SNAP29, SNAPC2, SNAPC4, SNIP1, SNN, SNRNP40, SNRNP70, SNRPB2, SNRPC, SNRPD1, SNRPD2, SNRPE, SNRPF, SNRPG, SNU13, SNX14, SNX18, SNX19, SNX24, SNX29, SNX3, SOD1, SOD2, SP1, SP100, SP110, SP140, SP140L, SP2, SPAG9, SPATS2, SPCS1, SPEF2, SPG11, SPG7, SPICE1, SPIDR, SPINT2, SPMIP4, SPOCK2, SPPL2B, SPTAN1, SRCAP, SREK1, SRF, SRM, SRP14, SRP72, SRRM1, SRRM2, SRSF11, SRSF8, SS18L1, SSB, SSBP1, SSNA1, SSR1, SSR2, SSR3, SSR4, SSRP1, ST13, STARD3, STARD7, STARD9, STAT2, STAT4, STEAP1B, STK17B, STK36, STK4, STMN3, STRADA, STRAP, STRBP, STRC, STX16, STX18, STX7, SUGP2, SUMO1, SUMO2, SUMO3, SUOX, SUPT16H, SUPT4H1, SWAP70, SYAP1, SYF2, SYK, SYMPK, SYNCRIP, SYPL1, SYTL1, SZRD1, SZT2, TAB2, TAF10, TAF1A, TAF1C, TAF4B, TAF7, TAF9, TAFAZZIN, TAGAP, TAGLN2, TAMM41, TANC2, TAOK3, TAPBP, TARBP1, TARDBP, TAS2R14, TAS2R3, TASP1, TAX1BP3, TBC1D22A, TBC1D32, TBC1D3B, TBC1D3C, TBC1D3D, TBC1D3E, TBC1D3F, TBC1D3G, TBC1D3H, TBC1D3I, TBC1D3K, TBC1D3L, TBC1D9, TBCC, TBCD, TBCK, TCEA1, TCEAL3, TCEAL8, TCERG1, TCHP, TCIRG1, TCTN1, TEAD2, TEKTIP1, TENT4A, TENT5C, TEP1, TEPSIN, TES, TEX22, TFAM, TG, THADA, THAP11, THAP12, THAP9, THBS3, THOC1, TIAM2, TIGD3, TIMM10, TIMM44, TIMM9, TLE3, TLE5, TLN1, TLR4, TMA7, TMBIM4, TMBIM6, TMC6, TMED10, TMED2, TMED3, TMED9, TMEM106A, TMEM109, TMEM123, TMEM131, TMEM131L, TMEM134, TMEM138, TMEM14C, TMEM175, TMEM203, TMEM230, TMEM245, TMEM248, TMEM258, TMEM259, TMEM59, TMEM60, TMEM63A, TMEM70, TMEM8B, TMLHE, TMSB10, TMSB4X, TMT1A, TMX1, TMX4, TNFRSF10A, TNFRSF10B, TNFRSF13C, TNFSF4, TNK2, TNNT3, TOB2, TOM1L2, TOMM20, TOMM22, TOMM7, TOP6BL, TOR1A, TOX4, TP53I11, TP53I13, TPCN1, TPCN2, TPM3, TPM4, TPRG1L, TPT1, TRAF2, TRAF3, TRAF3IP3, TRAF5, TRAM1, TRAPPC12, TREML2, TRIB2, TRIM26, TRIM66, TRIR, TRMT10B, TRMT13, TRPC4AP, TRPM2, TRPM7, TSC1, TSC22D3, TSEN15, TSN, TSPAN32, TSPYL1, TSR2, TTC1, TTC13, TTC14, TTC17, TTC21A, TTC21B, TTC24, TTC31, TTC39B, TTC9, TTF2, TTI1, TTLL3, TUBA1B, TUBA1C, TUBA4A, TUBB, TUBB6, TUBGCP4, TUBGCP6, TUSC2, TUT4, TWF2, TWNK, TXLNA, TXNDC12, TXNIP, TXNL4A, TXNRD1, TXNRD2, TYK2, TYW2, TYW5, UAP1, UAP1L1, UBA2, UBA52, UBA7, UBALD2, UBAP1L, UBC, UBE2L3, UBE2V1, UBE3B, UBIAD1, UBL3, UBL5, UBLCP1, UBN2, UBP1, UBQLN1, UBR1, UBR2, UBR5, UBR7, UBXN1, UCP3, UFC1, UHMK1, UHRF2, UIMC1, ULK1, ULK4, UNK, UNKL, UPF2, UPF3B, UQCC1, UQCC4, UQCR10, UQCRB, UQCRFS1, UQCRH, UQCRQ, URB1, USP1, USP15, USP22, USP35, USP40, USP51, USP6, UTP14C, UTP3, UTP4, UVRAG, UXT, VAC14, VAMP1, VAMP2, VASP, VCF1, VCL, VDAC1, VDAC2, VEGFB, VEZF1, VHL, VMA21, VMA22, VPS13A, VPS13B, VPS13C, VPS26B, VPS52, VPS8, WAS, WASF2, WASHC4, WBP1L, WDFY1, WDFY4, WDR1, WDR19, WDR27, WDR37, WDR45, WDR59, WDR70, WDR75, WDR82, WDR90, WDSUB1, WTAP, WWC3, WWOX, XNDC1N, XPO5, XPO6, XRCC5, XRCC6, YBX1, YIPF5, YJEFN3, YJU2B, YLPM1, YME1L1, YTHDC2, YTHDF2, YWHAB, YWHAH, YWHAQ, YWHAZ, YY1, ZAP70, ZBED1, ZBED4, ZBTB18, ZBTB2, ZBTB21, ZBTB24, ZBTB25, ZBTB33, ZBTB37, ZBTB40, ZCCHC3, ZCRB1, ZDHHC12, ZDHHC16, ZDHHC17, ZDHHC21, ZDHHC6, ZFC3H1, ZFP36, ZFP36L1, ZFP36L2, ZFYVE16, ZFYVE26, ZIK1, ZMAT1, ZMAT2, ZMIZ2, ZMYM2, ZMYND8, ZNF146, ZNF154, ZNF207, ZNF22, ZNF224, ZNF235, ZNF236, ZNF248, ZNF276, ZNF280D, ZNF281, ZNF283, ZNF316, ZNF318, ZNF33B, ZNF341, ZNF354B, ZNF385A, ZNF395, ZNF397, ZNF439, ZNF444, ZNF471, ZNF493, ZNF518B, ZNF524, ZNF528, ZNF543, ZNF544, ZNF546, ZNF548, ZNF567, ZNF574, ZNF594, ZNF629, ZNF638, ZNF646, ZNF655, ZNF692, ZNF700, ZNF740, ZNF75D, ZNF76, ZNF766, ZNF768, ZNF782, ZNF783, ZNF785, ZNF789, ZNF804A, ZNF827, ZNF830, ZNF839, ZNF84, ZNF841, ZNF845, ZNF862, ZNF875, ZNF92, ZNG1B, ZNG1C, ZNG1E, ZNG1F, ZNRD2, ZRANB2, ZRANB3, ZSCAN30, ZSWIM6, ZXDC, ZYX, ZZEF1
Column: 41467_2025_58977_MOESM4_ESM.xlsx-Sheet1-Supplementary_Data_2_Differential_Gene_Expression_analysis_of_Naïve_B_cells

Paper: PMC12006383 (part 1 of 2)
